Paper: PMC13754854
Gene lists read by software from the paper's tables and supplementary files (Rummagene). Names were converted to human gene symbols, whatever the organism studied; row order is not kept.

Column: v1.xml-TABLE_1-Gene_name
Genes (12): ACSL4, FTH1, GAPDH, GPX4, HMOX1, KEAP1, RUNX2, SLC7A11, TNFRSF11A, TNFRSF11B, TNFSF11, TP53
